Paper: PMC11678673
Gene lists read by software from the paper's tables and supplementary files (Rummagene). Names were converted to human gene symbols, whatever the organism studied; row order is not kept.

Column: plants-13-03553.nxml-Table_3-Medium
Genes (6): C5, C3, C6, C7, C2, C4A
